Source: Rummagene, which extracts columns of genes from supplementary tables. Genes are given as human symbols even where the study used another organism, and not in the table's order.

Genes (8): DAD1, DAOA, EVX1, IFITM3, ME3, OR2V1, PDX1, UNCX
Column: 13148_2019_Article_635.nxml--Gene_distance_to_gene
Caption: reported to be related to NO2 exposure with the same direction of effects (Table **6**)  Look-up analysis of CpGs associated with NO2 exposure in the Korean COPD Cohort (FDR < 0.05) in a previous publication from the LifeLines Cohort from the NetherlandsP eMAN1C1 (− 7282)S100A12PLEKHM3AP2M1ZNF366ZNF438TMEM138SORL1STK38LOTUB2MORC3

Genes (6): CCDC57, LTA, NOL10, TNRC6C, TRIM27, TRIM39
Column: 13148_2019_635_MOESM2_ESM.xlsx-Table_S2-Unnamed_1
Caption: done using Beta Mixture Quantile dilation normalization [11]. Batch effects were corrected using Combat [1**2**]  Table S1. CpG probe filtering criteria in the 450 K array. Table S2. CpGs included in the top five differentially methylated regions in relation to PM10 from each analysis: DMRcate and comb-p (ordered by software and chromosomal location). Table S3. CpGs included in the top five differentially methylated regions in relation to NO2 from each analysis: DMRcate and comb-p (ordered by software and chromosomal location). Table S4. Enriched networks in genes related to PM10 exposure. Table S5. Enriched networks in genes related to NO2 exposure. Table S6. Look-up analysis of CpGs associated with NO2 exposure (FDR < 0.05 in earlier epigenome-wide association studies) in the Korean COPD cohort, sorted by uncorrected P in the Korean COPD Cohort. Table S7. Associations between methylation levels at air pollution associated CpGs (FDR < 0.05) and the expression levels of nearby genes: cis-eQTMs. Table S8. Differential methylation of an interaction between NO2 exposure and COPD status (XLSX 115 kb)

Genes (6): ALOX12, CEBPD, GATM, LTA, SPIDR, TRIM39
Column: 13148_2019_635_MOESM2_ESM.xlsx-Table_S3-Unnamed_1

Genes (102): ABCC5, ABHD15, ABHD16A, AFG2B, AHNAK2, AIF1, AKT1, ANKRD13B, ASB2, ATP5ME, BAG6, BOD1L1, C6orf47, CAST, CBR1, CCNYL1, CD22, CD300A, CD300C, CDCA4, CEP170B, CHAF1B, CLBA1, CLIC1, CORO6, CPSF7, DAP, DDB1, DDX24, DMAP1, EIF2B1, EIF2B5, EIF4G1, FAM131A, FAM20C, FBXO31, FXYD5, GATM, GIT1, GPR132, GPRC5C, HADH, HSD17B8, HSPA1A, IDH1, IFI27L2, INF2, KIF19, KIFC1, KIZ, LDLRAP1, LEF1, LSR, LTA, MACO1, MAN1C1, MPIG6B, MTFR1L, NCR3, NOP16, PDE6B, PICALM, PLD4, PLEKHM3, PRRC2A, PTH2R, RGL2, RILPL2, RNF220, RNF44, RPL5, RPS18, RXRB, S100A12, S100A4, S100A6, S100A9, SETD4, SHF, SORL1, SSH2, STK3, STK38L, SYNGAP1, TKFC, TMEM138, TMEM175, TMEM216, TMEM268, TMEM50A, TNF, TP53I13, TRPM6, VPS37C, ZBTB42, ZNF320, ZNF347, ZNF438, ZNF444, ZNF665, ZNF677, ZSCAN5A
Column: 13148_2019_635_MOESM2_ESM.xlsx-Table_S7-Unnamed_1; 13148_2019_635_MOESM2_ESM.xlsx-Table_S7-Unnamed_2

Paper: PMC6396524
